Paper: PMC13597331
Source: Rummagene, which extracts columns of genes from supplementary tables. Genes are given as human symbols even where the study used another organism, and not in the table's order.

Column: v1.xml-TABLE_3-Factor
Genes (8): ATF3, ATF4, FOS, FOSL1, FOSL2, JUN, JUNB, JUND

Column: Supplementaryfile1.docx-5-Gene
Genes (24): ADTRP, ANXA5, ASB5, CCN2, COL9A1, CYP24A1, DNMBP, FHOD3, GARRE1, ITGBL1, KCNE1, MAP3K14, MBOAT4, NEDD4, PALM2AKAP2, PGRMC2, PLOD2, SACK1C, SACM1L, SEMA3C, TENM3, TOP1, TRIO, ZNF331

Column: Supplementaryfile1.docx-7-Gene
Genes (25): ANXA1, ANXA5, BAG3, CCN2, COL5A2, COMP, CSF1R, HIF1A, HSP90AB1, IKBKG, ITGB1, KAT2B, PIK3R1, PLCB4, PLOD2, POSTN, PPIB, SMAD3, SNX9, TBK1, TEK, TGFBR2, TNFSF11, VIM, YWHAQ
